Source: Rummagene, which extracts columns of genes from supplementary tables. Genes are given as human symbols even where the study used another organism, and not in the table's order.

Genes (16): LGALS3 ABCC5 LRP1 TNNI3 PXDN NCAM1 TRPM7 CA1 KIT ACE2 FRMD4B CCR5 ITGB1 IGFBP3 CA2 OGG1
Column: 10020_2022_569_MOESM1_ESM.xlsx-Table_S1-Supplementary_Table_S1_Targets_for_ICM_SAP_and_CHF
Caption: the NCBI database and the Genecard database, a total of 288 ICM disease-related proteins, 4**1**  Additional file 1: Table S1. Targets for ICM, SAP and CHF

Genes (262): HSPD1 HOXA5 COL1A2 S100B HDAC1 PPARG TIMP4 TF MMP2 NAXE CGAS AGTR1 ANXA2 IL18BP KLF15 PGF PDGFB KCNJ11 ANGPT2 IL6ST FABP3 TCF4 RUNX1 LRP2 COL6A2 ATP2A2 HSPA8 HSPA1A KCNIP2 TNC LAMB2 DPT FREM3 LAMB1 COL7A1 APOA1 NAB2 MATN2 ABCG2 TNNT2 CA1 AGTR2 IL1A DNAJA3 TTR ITGB1BP2 FRMD4B FNDC3B THBS1 CS AGER NID1 HADHB HGF PCDHGA3 GHRL HIF1A FLNC ABCB10 HMCN1 IGF1 KCNE2 TFEB PCBP1 HSP90AA1 PARP1 NPPC ADORA1 INS ADAMTS3 ABCF2 ALOX15B MYH7 CASP3 SERPINE1 AGRN CRP ESRRB DFFA MKI67 NOX4 OGG1 KIT CD36 VWF CALR IL10 PXDN CTNNB1 IL6 COL20A1 RAC1 CXADR FLT1 ABCC5 HSPG2 MEX3A VEGFA CAMK2D ASPN TNXB COL4A1 GRK5 PITX2 TP53 RIT1 COL6A5 STUB1 GJC1 AGT PLN LAMA2 LAMA4 TIMP3 HMGB1 ECE1 REN NPPA THBS4 CTSB NRG1 TGFBI CPT2 TEK FGF2 ROR1 VIM APOL4 UTS2R EDN1 PEPD CDON ACE2 PSAP UTS2 MYL4 ADCY10 TNF PRELP LAMA1 LGALS3 HAND2 FGF23 WNT16 CAV2 VCAM1 FRZB CCN1 CTSD ACE BSG PTX3 SCN5A GSTM1 ICAM1 CAV3 COL6A3 LUM SYT11 CMA1 CA2 KHDC4 SPON1 COL14A1 VTN XDH CDH5 ADORA3 SLC6A4 MMP14 CSF3 SELP DCN APOB PDIA2 FBLN2 SLCO2B1 ADAM11 ATG5 ALOX15 COMT KDR BGN SEMA4A IL18 GNAS TIMP1 VEGFB MYL2 COL15A1 ADAMTS9 STAT1 ITGB1 PPARA CLEC3B EPHX2 NOS1 KIF26B GJA1 HNRNPK LAMC1 CCL2 PDE5A IGFBP3 TINAGL1 ADAMTS20 LRP1 ADAMTS8 LMNA HFE HSPA4 FN1 GJA5 COL4A2 SPRED1 CRAT CCR5 COL3A1 CHADL ADRB2 TGFB1 COL6A1 HCN4 LGALS1 TCN2 DPP4 APOO HSPB2 ANG ITGA6 PPARGC1A NID2 MMP3 VCL NPPB NCAM1 NOX5 HCN2 VCAN EMILIN3 COL1A1 TNNI3 ESRRA IL2RA QDPR DMD ERBB2 G6PD KCP CXCL8 NOS3 P4HB MMP1 ADRB1 CLK2 KITLG COL18A1 VEGFC FRAS1 TRPM7 MYF5 HAND1
Column: 10020_2022_569_MOESM1_ESM.xlsx-Table_S1-Unnamed_2; 10020_2022_569_MOESM1_ESM.xlsx-Table_S1-Unnamed_19
Caption: the NCBI database and the Genecard database, a total of 288 ICM disease-related proteins, 4**1**  Additional file 1: Table S1. Targets for ICM, SAP and CHF

Genes (52): ITLN1 ADRA2A PLA2G2A ADAMTS2 ADAMTS1 NAMPT ICOS PLA2G7 LPA CYP2C19 HBA1 LEP CRP PECAM1 IL17A CXCL16 PAPPA ADORA1 IGF1 C1QTNF3 ICAM1 PTX3 VWF CCL2 CYP4F2 FGF21 TLR4 TNFSF4 ADAMTS3 GRN ACE STC1 ADAMTS14 MTHFD1 LCN2 IL10 IFNG RETN DAPK1 IL33 TNNT2 FABP4 IL33R ADAMTS13 MMP2 ADIPOQ CD247 MPO MMP9 NPPB APLN VCAM1
Column: 10020_2022_569_MOESM1_ESM.xlsx-Table_S1-Unnamed_5
Caption: the NCBI database and the Genecard database, a total of 288 ICM disease-related proteins, 4**1**  Additional file 1: Table S1. Targets for ICM, SAP and CHF

Genes (393): ELN NOS2 CD34 SLC22A1 MDM2 CXCR3 ALDH2 IL6 CSF1 IL37 ANGPTL4 ADAMTS2 UBC HMGCR HSPD1 ALOX5 RIPK1 CDKN2A TEK MMP7 PNOC NOD2 HMOX1 ITGAM CASP1 F9 MTHFD1 CCL5 PLAT REN CCL22 GZMB C1QTNF1 TIE1 SPP1 CTSB TIMP1 CXCL8 SELE AHSP IL2RA HCN4 F10 FCN3 CSF3 IDO1 MYH6 FN1 IL2 HTR1B OGDH F2R ITLN1 HP CXCL12 MMP28 IL17A VCAM1 ANGPT1 IL33 NFKB1 PTGDS APLN CBS ADAMTS14 CX3CL1 MMP3 APOC3 NUCB2 ITGA2 MLKL CDH5 THBS1 CD40 CREB1 S100A6 FGF1 RBP4 S100A9 CYP3A4 LGALS3 BMP6 PROCR TERT NDUFC2 LYZ IL12A S100B TRA SOD1 LTF SULT1A1 TNNI3 LEP VASP LGALS9 C5 C1S IL33R IRF1 MMP9 CTSK SELL HLA-DRB1 SAA1 IL10 F7 SETD2 NPPB CD247 MTHFR MYF5 CLEC2B MTR BSG GSR S100A12 SOD2 IL1RN ADAM17 SERPINE1 APOB C5AR2 MEF2C PLA2G2A CYBA CPB2 S100A4 ACE ACTG1 IL32 FCN2 ANGPT2 ADORA1 APOA1 KLF2 ESM1 IL7R TLR1 CTF1 CD163 FAS ADAMTS9 MMP10 HIF1A C7 TNNT2 GP5 IL3 PROC HGF GATA4 HPSE ADAMTS13 ABCA1 IL1A PCSK9 TNFSF14 ALB C1QTNF3 PDGFB EGFR FABP3 SLC25A20 XRCC1 CD40LG CX3CR1 TNFSF4 MFGE8 CCR3 SERPINA1 ACADS CALCA TLR2 FGA BGLAP COL3A1 F12 SHC1 MAPK1 FGF23 TIMP2 PON3 TAF1 GDF15 KRT18 SAA4 TNFRSF1B MYD88 IFNG NFKBIA IL2RB HTR2A STC1 HSPA1A PLAU INTS11 ELANE TFPI SELP TNFRSF9 HTR3A FGF2 FCGR2A APOA5 VTN SELPLG RETN SORL1 F11 ANGPTL2 KITLG FGF21 FLT1 FOXP3 S100A8 PLAUR CD36 TNFRSF4 CAT CTSS IL1RAPL2 F2 ADAMTS1 CYP2C19 HEXD FASLG CST3 PGF ICOS MYOD1 ADAMTS3 HABP2 VEGFA SLC24A3 DAPK1 NAMPT PON1 MYOG GRN MPO DNASE1 CCR2 CNR1 MASP2 AGER FGB CCL17 GP1BA OGN HBA1 ITGB3 MMP14 GHRL CCL2 NLRP3 CD63 F5 CCL11 IL18 IKZF2 PPARA IAPP LIPG CP FABP12 NR3C1 MMP2 KNG1 TLR4 ACVR1 CPOX F3 IL1R1 TNC KDR CCL20 HSPA4 ADRA2A VEGFC PTN HADHB INHBA GREM1 SMAD3 CCN1 ITGB2 IFNA1 PCNA APOE C5AR1 APOH S100P PTGS1 PECAM1 VWF CETP IGF1 LPL IL1B MSR1 ADRB1 LPA MMP1 THBD NPPA NPPC LGALS3BP BDNF P2RY12 BBOX1 CXCR4 CARD16 CD69 CXCL13 PARP1 SERPINA12 MB PTX3 CKM TYRO3 TGFB1 PRKCB CRLF2 RIPK3 MMP8 SOD3 MIF CYP4F2 TRB AGT JUN HAMP ANXA5 ADAMTS7 NOS3 ANXA2 APOA4 CXCL16 PAFAH1B1 GALNT4 PRKAA1 SERPINF2 NFKBIL1 XDH EDN1 TNFSF15 BAX LPXN PAPPA CYCS ADAMTS4 ENTPD1 ADIPOQ OLR1 TNFSF11 FETUB GP6 TNFRSF11A PTPN22 FGF4 CRP LCN2 PTGS2 CD14 RARRES2 PROM1 CORO1B CDKN2B TNF TNFRSF11B SULT1A2 AMBP ICAM1 CXCL10 PPBP SERPINC1 CD4 RNASE3 LTA PLA2G7 PIK3C2A FABP4 ABHD2 AHSG ADAMTS5 PF4 AGTR1 SLC22A2 RPS27A KCNJ5 INS ENHO
Column: 10020_2022_569_MOESM1_ESM.xlsx-Table_S1-Unnamed_7; 10020_2022_569_MOESM1_ESM.xlsx-Table_S1-Unnamed_20
Caption: the NCBI database and the Genecard database, a total of 288 ICM disease-related proteins, 4**1**  Additional file 1: Table S1. Targets for ICM, SAP and CHF

Genes (118): IL9 IFNG HAVCR1 CNR1 IL7 SLC2A4 ANGPT2 AGT PER3 TNF VWF LGALS3 ADM2 AMPD1 ADA CNR2 FOXP3 SERPINA1 RYR2 ADRB1 POMC NOS3 TRDN NPPA OXT FSTL1 S100B TTR ACTN3 TGFB1 HMGB1 CCN2 VCAM1 SFTPB BMP6 CALCA NPPB ADM ADORA1 AGTR1 CTSK BSG HDC DPP4 RORC ACE EPO ACE2 TRIM63 TNFRSF1A CD40LG S100A12 PTH ALB IL5 ITLN1 KCNQ1 PPARGC1A APLN CCN1 AGXT2 LCN2 CKMT1B GHRL SLC2A12 SMAD3 LEPR MYL2 IGF1 PNPLA2 HSPB1 NPPC IL33R F3 SLC6A2 HAMP VEGFA CALM1 ADRB3 SLC1A5 REN EDN1 IL17A MUC16 ADAMTS13 IL10 HDAC9 TGFBR1 BCL2 SLC22A4 ADORA2B HOXA13 IL6ST ANG BAX ADORA2A CST3 DRD1 TNFSF11 ADIPOQ MSTN COL18A1 MGP CRP IL6 ADRB2 IL34 IL1R2 GDF15 AVP GRK2 DLL1 MCAM CHGA KCNE1 HSPA4 LEP CYP11B2
Column: 10020_2022_569_MOESM1_ESM.xlsx-Table_S1-Unnamed_10
Caption: the NCBI database and the Genecard database, a total of 288 ICM disease-related proteins, 4**1**  Additional file 1: Table S1. Targets for ICM, SAP and CHF

Genes (592): HBB FSTL1 CAT PTH THBD MYH6 GATAD1 ADIPOR2 CXCL9 EDN3 CHI3L1 PPARA EDNRA RORC BMP1 CEP19 SESN2 MME TNFSF11 VDR HMGCR HIF1A AGGF1 SCO1 PNPLA2 CASR HAMP ITLN1 RAMP1 FGFR3 RAB3GAP2 EPAS1 PEX7 IL10 FBN1 SLC22A4 TBL2 TLR9 TNFRSF1A PPARG CCR6 RET TRIM37 MECP2 DSP NDUFB11 LEP PECAM1 MB CYCS TBX20 HMGB1 RASA1 BMP6 HSPA4 GPR35 CCL4 HSPA1B NSMCE2 PHYH NPPA ADORA2A BAX KCNQ1 CALCA GNPTAB AQP2 TLL1 RXFP1 SELENON CRAT NOG OXT HOXA5 XDH NDUFB8 GLB1 ADRA1B PRL WRN FEN1 TRDN CXCL12 MT-CO2 SNAP29 TNFSF12 STRADA ACE MST1 TMEM127 PENK F2 TLR4 ADCY5 NPR2 BDNF CASP1 GHSR PSEN2 CRP BNIP3 PTGIS DMD HTR2B TNFRSF1B AGXT2 ACAD9 APOE FGD1 CRIM1 TUBB NPPC CALM1 IL6R PSEN1 AVPR2 CXCR1 UGT1A1 DUSP1 SLC17A5 TGFBR1 XYLT2 PLN SGCD TNF TOR1AIP1 ADRA2C S100B SLC2A10 RLN2 ATP2A2 ENPP1 CXCR3 NISCH VIP FGF23 TERF2 PLOD1 NPY SMAD4 MMP2 ADRB3 CLIC2 ATP6V1A FRZB POMC SLC19A2 NDUFS2 TGFB1 SELE LIMK1 MT-ND6 ELAC2 CASP3 NRAS GAPDH TMEM70 KCNJ11 SPP1 TIMP4 SLC25A3 MAPRE2 AGTR1 HBA2 EDN2 HRH2 HADHA DNMT3A GNB3 GGT1 SERPINA4 TERT BSG ADM GRK3 RBM20 IL18 TMEM43 KCNE1 CACNA1C NFE2L2 JAK2 VEGFA ALOX15B EPO MDH2 GNAI1 CHGA GPR17 HLA-DRB1 TPM1 NOS2 IL5 SCN1B AVP NF1 ZFP90 RLN1 UCN2 BMP2 ADORA2B EYA4 PARP1 TFRC HFE IGFBP3 IL1A ADRA1D VCL F3 IL1RN XYLT1 CP LPL GDF15 MTERF1 SFTPB PLAT CTSK CYP11B2 CALCRL VCP GATA6 FXN ACTN2 G6PD ALB CCL3 PER3 SPRED1 S100A9 CD40LG AHSP AQP3 CSRP3 KIF1B ADCY10 AFF4 NOS3 DBH ERBB2 NKX2-5 CAV1 PTHLH UGT2B7 AMPD1 CYP3A4 MT-CO1 MT-CO3 DLST GLA HNRNPA1 GRK5 CTF1 MT-ND1 SOD3 NDUFAF3 ENG IL4 SMPD2 MYO1A CRYAB AGPAT2 CXCL8 MAX ATP6AP2 ADAMTSL2 FASLG ACVRL1 CITED2 MYPN CAVIN1 ADRA2B AGT REST BAZ1B CD79A TAFAZZIN COL1A1 CKMT1B PRDM16 CCR5 DTNA IFNG IL17A A2M TIMP2 SDHB PTGS2 RFC2 SERPINC1 IL7 LCAT MAPK14 CYP11B1 CDH23 ANG HDAC9 MKI67 MYL3 VPS33A RASSF1 H6PD AKT1 FLT1 EFEMP2 CD28 GTF2IRD1 ADIPOR1 DNAH8 APLNR IL2RB SURF1 FOXP3 CLIP2 MT-ND5 CCN1 FH HNMT TTR RAC1 COL1A2 RYR2 SLC9A1 UTS2 MYD88 GHR CCN2 SLC25A11 UCN TCF4 SOD2 S100A8 HNRNPA2B1 MGAM CAMK2G CDH5 THBS1 IDS MMP1 NPPB LTA MYH2 IL6ST FCN3 ATP1A1 TTN FAS SOD1 CD40 GH1 JUN TPO HJV DNAJC19 GHRL HDC CADPS KCNH2 IL22 CAV3 NPR1 CS GPT PDE5A NOS1AP IL9 REN SDHD PTEN IL11 IL2RA TGFB2 ALMS1 JUP TNNI3K KL RBP4 SLC6A2 VASP IRS1 AOC1 COX5A STK16 SCN4A HMOX1 RLN3 IL16 ALDH2 FAAH CCL2 MPO GDNF HRH3 PLEKHO1 IL2 TRIP4 RPS19 SLC24A3 CLDN5 INS PDSS1 ABCC2 UCN3 KRIT1 CYP2C9 IL1RAPL2 ATP5F1A NLRP3 EDN1 EDNRB GTPBP3 CACNA1S TH COL18A1 ACTN3 CMA1 BGLAP APOC2 IGF1 SLC2A4 DLL1 ESR2 LDB3 IL6 CGA CHEK2 ADA SDHA MTTP FOS PTX3 FLNC SELP CYBA MSTN RYR1 STAT1 CXCR4 DRD2 EGFR IL1B VHL EPG5 MYSM1 SDHC TF LOX LGALS1 TRIM63 MMP3 CD14 TIMP1 PPARGC1A IL33R GAA DDAH2 MC4R TRPM4 SIRT1 CX3CR1 ABCC8 NDUFAF1 MYL2 ACE2 DES PIK3CG AOC3 ACTC1 CLEC4A FBLN5 MYH7 FXYD1 IRF5 ATXN7 VCAM1 ERBB4 OLR1 KNG1 VWF TNFRSF11B LGALS3 RAMP2 IL33 LCN2 DRD1 PRKAR1A MMP9 DDAH1 GATA4 CRHR2 LEPR TNNT2 S100A12 ACHE SLC25A26 P2RX6 MGP XBP1 ELN SDHAF2 MDK TPI1 CLU HOXA13 NR3C2 ABCB1 PROM1 CYP2D6 DPP4 GTF2I SERPINE1 GNA11 CD36 PDYN ADAMTS13 HK2 FABP3 SLC8A1 APOC3 NRG1 HBA1 SERPINA1 CPT1A ANGPT2 RETN COG7 ECE1 MT-CYB MYLK2 SF3B1 CST3 AMPD3 TNNI3 ALOX15 CSF2 CYSLTR2 MUC16 ADM2 ADRB1 HADHB CD274 PPA2 ATP1A2 SCO2 IKBKG MYOD1 BCHE CNR2 BAG3 HTR1A TET2 BSCL2 IL1R2 NPR3 IL34 CHKA AHSG ADRB2 FLNA ABCC6 CCR1 ADAM17 HSPB1 HAVCR1 GDF2 CD163 LMNA APLN ADIPOQ PGF KDR PSMB8 AQP4 PRKAG2 PDCD1 BCL2 SLC22A5 CNR1 SCN5A AVPR1A GRK2 IFIH1 STAT3 RAMP3 ICAM1 ILK NOX1 CCR4 ADORA3 GJA1 KCNJ5
Column: 10020_2022_569_MOESM1_ESM.xlsx-Table_S1-Unnamed_12
Caption: the NCBI database and the Genecard database, a total of 288 ICM disease-related proteins, 4**1**  Additional file 1: Table S1. Targets for ICM, SAP and CHF

Genes (585): ADRA2C ANG AQP3 RET CADPS REST NOS3 NDUFB11 ADAMTS13 PDYN CALM1 PPARA TRDN SLC2A4 RLN2 APOE STAT3 ACVRL1 ADIPOR2 MT-ND1 IKBKG ABCC6 TTN SFTPB PPA2 SLC1A5 FXYD1 ACTN2 GATAD1 TRIM37 PLN FBN1 APLNR SLC25A3 AGT DRD2 TNF IL18 PSEN1 IL1R2 HMGB1 ALOX15B ACE HAMP PLEKHO1 TNNI3 ABCC2 CAMK2G ATP6V1A DLST NISCH NPR1 SLC25A26 AGTR1 TMEM43 TUBB REN LMNA MC4R FAAH DDAH1 FASLG CHI3L1 ATP6AP2 CYCS APOC3 NPPA GNAI1 RPS19 ALOX15 VCL FOXP3 TNFSF12 CEP19 CMA1 IL4 FOS EPO MT-ND6 MYL3 SERPINC1 NR3C2 SCO2 MB PECAM1 FH PRKAG2 SLC22A4 VPS33A MT-CYB DNAH8 IL11 IRS1 RASA1 ACTC1 BAZ1B PROM1 PTX3 SDHB MME DNMT3A POMC HBA1 PPARG FRZB KCNQ1 HRH3 NDUFAF1 CAV1 PDCD1 DDAH2 CXCL8 CAT CCN1 ALDH2 ACAD9 PDSS1 STAT1 NPR3 TGFB1 EDNRA ALB SPRED1 AVPR2 HBB PDE5A CACNA1C NOG TIMP1 CD14 VWF VASP KDR AGPAT2 BGLAP SNAP29 CRYAB IL1B TERT HADHB BSCL2 PSMB8 GRK2 SERPINA4 IL7 TNNI3K SESN2 ERBB2 AHSG NPPB CASP3 MYOD1 FCN3 RBP4 TPO TNNT2 TNFSF11 CPT1A LGALS1 VCP HADHA NLRP3 TNFRSF11B THBD CSRP3 SDHD TERF2 ADORA1 HNRNPA1 ATP2A2 G6PD CHGA COL18A1 CASP1 RBM20 IL1RAPL2 MYL2 TRIP4 S100A9 LCAT MYD88 IL5 IDS NPPC SMAD3 IL16 AHSP ADORA3 SF3B1 IL2 TLL1 XDH IL1RN LIMK1 ELAC2 UCN3 ADIPOR1 S100B CHEK2 IL33R NDUFS2 ENPP1 SLC22A5 SOD2 IRF5 ADM2 IL6 LGALS3 SELENON FABP3 CYP11B2 DTNA SOD1 EDN1 MYLK2 LDB3 MTERF1 AMPD1 CD40LG LTA CCL4 SIRT1 MYPN FGD1 ADCY5 ADORA2B ADAM17 ILK ADIPOQ P2RX6 AQP2 CXCL12 EYA4 GNPTAB IL22 GAA FXN IL9 CXCR1 BCHE BMP1 SLC2A10 COL1A1 TOR1AIP1 TPM1 CAV3 SMPD2 CLIP2 GPT TCF4 GDF2 DRD1 TRPM4 AQP4 CST3 GTF2I ADRA1B BNIP3 FLNC THBS1 JUN DMD FEN1 MSTN CCL3 IL2RA HLA-DRB1 AVPR1A ENG ECE1 CXCL9 PENK VIP IL2RB CLEC4A APOC2 IL17A CASR BCL2 SCN1B MTTP CCL2 GLA MYH7 KCNH2 ADRA2B RASSF1 ACHE KCNJ5 IL6ST CDH5 GATA6 DPP4 EPG5 CNR1 MUC16 AOC1 GHR GTPBP3 NF1 CKMT1B TF MT-CO3 NOS2 CYP11B1 JAK2 CD163 CALCRL KRIT1 MYH6 GDNF OXT CYP2C9 PSEN2 HNRNPA2B1 NSMCE2 PLOD1 HBA2 CAVIN1 TMEM127 TMEM70 FLT1 PIK3CG ITLN1 CD28 PTGIS HTR1A ADRB1 KL IL33 GPR17 HNMT F3 MT-CO1 ABCB1 CLU MMP3 PGF CCN2 CACNA1S CXCR4 CD79A HSPA4 COX5A S100A8 LPL KIF1B MKI67 SCN5A UGT2B7 AFF4 CD40 KCNE1 SERPINE1 UTS2 MMP1 WRN ADM ABCC8 AGGF1 GNB3 KCNJ11 MPO MYSM1 DUSP1 RAC1 IL6R NRG1 COG7 MYO1A PARP1 RORC TET2 UCN SDHA PPARGC1A NPY ADRA1D GATA4 SDHAF2 CHKA CLIC2 ACE2 CITED2 CLDN5 GLB1 CRAT EDN3 CD274 HTR2B GHSR CD36 GDF15 NDUFB8 CYP3A4 LEP FGF23 ANGPT2 OLR1 EFEMP2 SLC17A5 KNG1 HMGCR AGXT2 PTHLH IGFBP3 BAX MT-ND5 GAPDH SMAD4 CTF1 SLC19A2 AMPD3 TAFAZZIN IL1A COL1A2 CS RFC2 CALCA PEX7 CYSLTR2 RYR1 DES ERBB4 ATP5F1A TNFRSF1B IL34 CRHR2 PER3 SELE MST1 SLC2A12 ALMS1 VDR RAMP2 TTR BMP6 NKX2-5 GJA1 IFNG HAVCR1 SURF1 PRL ADRB2 TBX20 IFIH1 A2M VHL GTF2IRD1 EDN2 STK16 GNA11 PHYH PRDM16 XBP1 ATXN7 SDHC RETN CDH23 TFRC CCR5 EDNRB RAB3GAP2 ADAMTSL2 BMP2 FSTL1 SOD3 XYLT1 DBH INS NOS1AP MAX HJV AVP CTSK PLAT CRP SCN4A TGFBR1 VEGFA TNFRSF1A PTEN ADCY10 TBL2 SELP MAPK14 CYP2D6 JUP HSPB1 HFE PTGS2 TRIM63 MECP2 NPR2 CXCR3 CSF2 SLC8A1 CGA CCR1 BSG H6PD TIMP2 MGP HMOX1 GPR35 VCAM1 FAS SGCD MMP2 APLN CCR4 CYBA CP HOXA5 LCN2 NDUFAF3 HK2 MYH2 TGFB2 ACTN3 HOXA13 LEPR SERPINA1 TPI1 TIMP4 RXFP1 CRIM1 ZFP90 S100A12 LOX DSP SLC9A1 ICAM1 SCO1 XYLT2 MAPRE2 RLN3 ADA MCAM TH MGAM GRK3 FGFR3 DNAJC19 RLN1 RYR2 MMP9 CNR2 SLC25A11 NRAS NOX1 IGF1 BAG3 IL10 EPAS1 ELN EGFR DLL1 HSPA1B HRH2 PRKAR1A SPP1 HDC GHRL FLNA ADORA2A AKT1 MDH2 AOC3 UCN2 CCR6 MT-CO2 UGT1A1 CX3CR1 F2 MDK SLC24A3 GH1 HDAC9 FBLN5 SLC6A2 TLR9 GGT1 STRADA PTH
Column: 10020_2022_569_MOESM1_ESM.xlsx-Table_S1-Unnamed_21
Caption: the NCBI database and the Genecard database, a total of 288 ICM disease-related proteins, 4**1**  Additional file 1: Table S1. Targets for ICM, SAP and CHF

Paper: PMC9701405
